Gene lists read by software from the paper's tables and supplementary files (Rummagene). Names were converted to human gene symbols, whatever the organism studied; row order is not kept.

Genes (11): BBS9 C12orf57 C2 C3 C4A C5 C6 C7 C9 PLAC8 SUPT20H
Column: peerj-13-19212-s003.xlsx-Sheet1-Unnamed_4

Paper: PMC11967420
